Gene lists read by software from the paper's tables and supplementary files (Rummagene). Names were converted to human gene symbols, whatever the organism studied; row order is not kept.

Genes (477): A2M, CD2, CD200, CD207, CD209, CD22, CD24, CD244, CD247, CD27, CD274, CD276, CD28, CD36, CD37, CD38, CD3D, CD3E, CD3G, CD4, CD40, CD40LG, CD44, CD46, CD47, CD48, CD5, CD53, CD55, CD58, CD59, CD6, CD63, CD68, CD7, CD70, CD74, CD79A, CD79B, CD80, CD81, CD83, CD84, CD86, CD8A, CD8B, CD9, CD96, CD99, CDH1, CDH5, CDK1, CDKN1A, CEACAM1, CEACAM6, CEACAM8, CEBPB, CFB, CFD, CFI, CFP, CHIT1, CHUK, CKLF, CLEC4A, CLEC4C, CLEC5A, CLEC6A, CLEC7A, CLU, CMA1, CMKLR1, COL3A1, COLEC12, CR1, CR2, CREB1, CREB5, CREBBP, CRP, CSF1, CSF1R, CSF2, CSF2RB, CSF3, CSF3R, CT45A1, CTAG1B, CTAGE1, CTCFL, CTLA4, CTSG, CTSH, CTSL, CTSS, CTSW, CX3CL1, CX3CR1, CXCL1, CXCL10, CXCL11, CXCL12, CXCL13, CXCL14, CXCL16, CXCL2, CXCL3, CXCL5, CXCL6, CXCL8, CXCL9, CXCR1, CXCR2, CXCR3, CXCR4, CXCR5, CXCR6, CYBB, CYFIP2, CYLD, DDX43, DEFB1, DMBT1, DOCK9, DPP4, DUSP4, DUSP6, EBI3, ECSIT, EGR1, EGR2, ELANE, ELK1, ENG, ENTPD1, EOMES, EP300, EPCAM, ETS1, EWSR1, F12, F13A1, F2RL1, FADD, FAS, FCER1A, FCER1G, FCER2, FCGR1A, FCGR2A, FCGR2B, FCGR3A, FEZ1, FLT3, FLT3LG, FN1, FOS, FOXJ1, FOXP3, FPR2, FUT5, FUT7, FYN, GAGE1, GATA3, GNLY, GPI, GTF3C1, GZMA, GZMB, GZMH, GZMK, GZMM, HAMP, HAVCR2, HCK, HLA-A, HLA-B, HLA-C, HLA-DMA, HLA-DMB, HLA-DOB, HLA-DPA1, HLA-DPB1, HLA-DQA1, HLA-DQB1, HLA-DRA, HLA-DRB3, HLA-DRB4, HLA-E, HLA-G, HMGB1, HRAS, HSD11B1, ICAM1, ICAM2, ICAM3, ICAM4, ICOS, ICOSLG, IDO1, IFI16, IFI27, IFI35, IFIH1, IFIT1, IFIT2, IFITM1, IFITM2, IFNA1, IFNA17, IFNA2, IFNA7, IFNA8, IFNAR1, IFNAR2, IFNB1, IFNG, IFNGR1, IFNL1, IFNL2, IGF1R, IGF2R, IGLL1, IKBKB, IKBKE, IKBKG, IL10, IL10RA, IL11, IL11RA, IL12A, IL12B, IL12RB1, IL12RB2, IL13, IL13RA1, IL13RA2, IL15, IL15RA, IL16, IL17A, IL17B, IL17F, IL17RA, IL17RB, IL18, IL18R1, IL18RAP, IL19, IL1A, IL1B, IL1R1, IL1R2, IL1RAP, IL1RAPL2, IL1RN, IL2, IL21, IL21R, IL22, IL22RA1, IL22RA2, IL23A, IL23R, IL24, IL25, IL26, IL27, IL2RA, IL2RB, IL2RG, IL3, IL32, IL33R, IL34, IL36R, IL3RA, IL4, IL4R, IL5, IL5RA, IL6, IL6R, IL6ST, IL7, IL7R, IL9, ILF3, INPP5D, IRAK1, IRAK2, IRAK4, IRF1, IRF2, IRF3, IRF4, IRF5, IRF7, IRF8, IRGM, ISG15, ISG20, ITCH, ITGA1, ITGA2, ITGA2B, ITGA4, ITGA5, ITGA6, ITGAE, ITGAL, ITGAM, ITGAX, ITGB1, ITGB2, ITGB3, ITGB4, ITK, JAK1, JAK2, JAK3, JAM3, KIR3DL1, KIR3DL2, KIR3DL3, KIT, KLRB1, KLRC1, KLRC2, KLRD1, KLRF1, KLRG1, KLRK1, LAG3, LAIR2, LAMP1, LAMP2, LAMP3, LBP, LCK, LCN2, LCP1, LGALS3, LIF, LILRA1, LILRA4, LILRA5, LILRB1, LILRB2, LILRB3, LRP1, LRRN3, LTA, LTB, LTBR, LTF, LTK, LY86, LY9, LY96, LYN, MAF, MAGEA1, MAGEA12, MAGEA3, MAGEA4, MAGEB2, MAGEC1, MAGEC2, MAP2K1, MAP2K2, MAP2K4, MAP3K1, MAP3K5, MAP3K7, MAP4K2, MAPK1, MAPK11, MAPK14, MAPK3, MAPK8, MAPKAPK2, MARCO, MASP1, MASP2, MAVS, MBL2, MCAM, MEF2C, MEFV, MERTK, MFGE8, MICA, MICB, MIF, MME, MNX1, MPPED1, MR1, MRC1, MS4A1, MS4A2, MSR1, MST1R, MUC1, MX1, MYD88, NCAM1, NCF4, NCR1, NEFL, NFATC1, NFATC2, NFATC3, NFATC4, NFKB1, NFKB2, NFKBIA, NLRC5, NLRP3, NOD1, NOD2, NOS2, NOTCH1, NRP1, NT5E, NUP107, OAS3, OSM, PASD1, PAX5, PBK, PDCD1, PDCD1LG2, PDGFC, PDGFRB, PECAM1, PIK3CD, PIK3CG, PIN1, PLA2G1B, PLA2G6, PLAU, PLAUR, PMCH, PNMA1, POLR1G, POU2AF1, POU2F2, PPARG, PPBP, PRAME, PRF1, PRG2, PRKCD, PRKCE, PRM1, PSEN1, PSEN2, PSMB10, PSMB7, PSMB8, PSMB9, PSMD7, PTGDR2, PTGS2, PTPRC, PVR, PYCARD, RAG1, REL, RELA, RELB, REPS1, RIGI, THBD
Column: ccr-24-0177_supplementary_methods_s5_suppms5.docx-0-Official_Full_Name

Paper: PMC11145164
